Paper: PMC6811586 (part 1 of 3)
Source: Rummagene, which extracts columns of genes from supplementary tables. Genes are given as human symbols even where the study used another organism, and not in the table's order.

Column: 41598_2019_51349_MOESM5_ESM.xlsx-Topology_of_Doxo_TNFa_E2_net-S1_Topology_of_integrated_network_of_differentially_expressed_genes_in_response_to_the_treatment_with_Doxo_TNFa_E2
Caption: Dataset 3
Genes (58): AP1B1, ARNT, BBC3, BLM, CAMKK1, CBLB, CCND1, CD40LG, CDK1, CDK6, CDK7, CEP250, CHEK2, CLK1, COPS5, CREB1, CYP17A1, DNM1, DUSP1, EFNA1, EGLN1, ELAVL1, EPAS1, ERBB3, ESR1, ESR2, FOXA1, GNA11, GNB1, GNG2, HDAC5, HIF1A, MTA3, MYT1, NOTCH3, NQO1, NR3C1, PELP1, PER1, PIN1, PPARD, PPM1D, PSEN2, PTK2, PTPN6, SH3KBP1, SNAI1, SRPK1, STK11, TCF7, TCF7L2, TERF2, TP53, TP53BP1, TP63, TRIM25, TUBA4A, UBC

Column: 41598_2019_51349_MOESM5_ESM.xlsx-Topology_of_Doxo_TNFa_E2_net-Unnamed_1; 41598_2019_51349_MOESM5_ESM.xlsx-Topology_of_Doxo_TNFa_E2_net-Unnamed_4
Caption: Dataset 3
Genes (185): ADA, AK7, AKAP9, ANXA1, AP1B1, ARHGAP26, ARHGAP35, ARHGEF15, ARNT, ATF2, ATF7IP, BBC3, BCL2, BICRA, BLM, BLNK, BTG2, BUB1, BUB1B, C1QL1, CAMKK1, CBLB, CBY2, CCND1, CD40LG, CDC25C, CDK1, CDK5RAP2, CDK6, CDK7, CDKN1A, CEP250, CEP290, CEP57, CFB, CHEK1, CHEK2, CITED2, CLK1, COPS5, CREB1, CREB3L2, CREB3L4, CSF1R, CXCL12, CYP17A1, DBN1, DCAF11, DDAH2, DHRS3, DKK1, DNM1, DOCK1, DST, DUSP1, DUSP4, EFNA1, EGLN1, EGR1, ELAVL1, EPAS1, EPN3, ERBB3, ERBB4, ERCC6L, ESR1, ESR2, FAS, FDXR, FHL2, FOS, FOXA1, GADD45A, GADD45B, GDF15, GIT2, GNA11, GNB1, GNG2, GTF2E1, GTSE1, HDAC5, HDAC8, HIF1A, HLA-DQB1, IFNLR1, IL20RA, IL6R, IL6ST, INPP5D, KCTD3, KIF20A, KITLG, KLHDC8B, LIF, MAP2K6, ME3, MET, MID2, MITF, MSH2, MTA3, MYT1, NDRG1, NEK2, NGEF, NOTCH3, NOTCH4, NQO1, NR3C1, NTN1, OSMR, PELP1, PER1, PGM2L1, PIK3CB, PIN1, PKP2, PLAU, PLCB1, PLK1, PLK3, PMAIP1, PPARD, PPM1D, PREX1, PRNP, PSEN2, PTK2, PTPN6, RAD51, RARG, RBL2, RDX, RET, RHBDF2, RIGI, RNF144B, RPRM, SALL4, SESN2, SGK1, SH3KBP1, SLC35A1, SLC44A2, SNAI1, SOD2, SPATA18, SPATS2, SPRY1, SRPK1, SRSF1, SSBP2, STK11, SUV39H1, TAP1, TCF7, TCF7L1, TCF7L2, TERF2, TGFA, TGFB2, TGFB3, TIGAR, TIGD7, TMEM201, TNFRSF10A, TNFRSF10B, TNFRSF10C, TNRC6B, TP53, TP53BP1, TP53I3, TP63, TRAF3, TRIM25, TUBA4A, TUBB, UBC, USP6NL, VIPR1, WRN, ZBTB10, ZC2HC1A, ZMAT3

Column: 41598_2019_51349_MOESM6_ESM.xlsx-S2_Gene_expression_CS-DEGs-Unnamed_1
Caption: Dataset 4
Genes (60): ADAD2, AK7, ARHGAP26, ARHGEF15, ATF7IP, BCO1, BICRA, C14orf93, C1QL1, CBY2, CDK5RAP2, CEP57, CPLANE1, CXCL14, DBN1, DCAF11, DDAH2, DUSP6, EPB41L2, ESR1, EVPLL, FBXO15, FZD2, GTF2E1, HDAC8, HLA-DQB1, HOXB9, IL6R, JCAD, KCTD3, KLHDC8B, LRG1, MANSC1, MBOAT1, ME3, MFNG, MID2, NEURL3, NMB, NONO, PGM2L1, PKP2, PLAAT5, POGZ, POP7, RHBDF2, SLC44A2, SLCO3A1, SPATS2, SPINK4, SSBP2, STING1, TACSTD2, TIGD7, TMEM201, TNRC6B, VIPR1, ZBTB10, ZC3H12C, ZNF467

Column: 41598_2019_51349_MOESM3_ESM.xlsx-S1_doxo_e2_9-S1_List_of_differentially_expressed_genes_in_response_to_the_treatment_with_doxo_e2_9
Caption: Dataset 1
Genes (1231): AARD, AASDH, ABCC5, ABCG2, ABHD10, ABHD2, ABI2, ABL2, ABRAXAS1, ABTB2, ACAP1, ACKR3, ACOT7, ACOX2, ACSF3, ACTA2, ADA, ADAM2, ADCY1, ADCY7, ADCY9, ADGRG2, ADIPOR2, ADNP, ADNP2, AEBP1, AFAP1L2, AGAP2, AGBL5, AGFG2, AGO4, AHNAK2, AHRR, AKAP9, ALAD, ALKBH2, ALKBH4, ALPK1, ALS2, AMDHD2, AMIGO2, AMPD3, AMZ1, ANK1, ANK3, ANKMY2, ANKRD22, ANKRD34A, ANKRD35, ANKRD50, ANXA1, ANXA9, AP1S2, AP5S1, APC2, ARC, ARG2, ARHGAP11A, ARHGAP12, ARHGAP18, ARHGAP29, ARHGAP36, ARHGAP8, ARHGEF16, ARHGEF19, ARHGEF39, ARL4A, ARL4D, ARMC8, ARMCX1, ARMCX5, ARTN, ASB13, ASB7, ASTE1, ASXL1, ATF2, ATF3, ATF4, ATG10, ATG4C, ATP11A, ATP4A, ATP6V0A4, ATP6V1C2, ATP8A2, B3GALT4, BAGE, BAIAP2, BAK1, BANK1, BBS5, BCAN, BCAR3, BCAS1, BCL3, BFAR, BICD1, BKGD, BLM, BLNK, BLOC1S5, BMP1, BMP6, BMPR1B, BNIP1, BORA, BPGM, BRD3OS, BRIP1, BRS3, BRWD1, BTG2, BUB1, BUB1B, C11orf65, C11orf71, C12orf42, C12orf60, C17orf58, C17orf67, C17orf75, C1QTNF3, C1orf210, C1orf216, C2, C2CD2, C2CD4C, C2orf15, C2orf68, C3orf38, C3orf52, C5orf34, C6orf132, CA12, CAB39L, CACNB2, CACNG6, CALCR, CALHM2, CAMK1D, CANT1, CAPRIN1, CARD14, CARNS1, CASP9, CBX7, CCDC102A, CCDC127, CCDC138, CCDC28A, CCDC3, CCDC71, CCDC83, CCDC87, CCDC88B, CCDC9, CCDC9B, CCM2L, CCN2, CCN5, CCNA2, CCNF, CCNJ, CCNJL, CCR1, CCR7, CDC42EP3, CDC73, CDCA4, CDCA7, CDCA7L, CDH11, CDH26, CDK20, CDK6, CDKN1A, CDKN2B, CDPF1, CDR2L, CDYL2, CELSR2, CEMIP, CENPA, CENPI, CENPN, CEP104, CEP192, CEP290, CEP295, CEP57L1, CEP83, CFAP184, CFAP206, CFAP97, CHEK1, CHIC1, CHLSN, CHRNA3, CHST10, CIART, CITED2, CITED4, CKAP2L, CLCN6, CLDN12, CLDN3, CLDN4, CLIP4, CLTRN, CMYA5, CNGB3, CNKSR3, CNOT12, COBLL1, COIL, COMMD2, COPS7B, COQ5, CORO2A, CPEB4, CREB3L2, CREB3L4, CREBZF, CRLF3, CRY1, CRYBG2, CSF1R, CSGALNACT1, CSRNP2, CSRP2, CSTF1, CSTF2T, CT83, CTDSP1, CTNND2, CTSV, CUTC, CWC22, CXCL12, CYCS, CYP1B1, CYP2U1, DAB2, DBP, DCAF4, DCAF8, DCLRE1A, DCUN1D5, DDIT4, DDIT4L, DDX17, DDX19B, DEMA1, DEPDC1, DET1, DFFB, DHDH, DHRS2, DIAPH2, DIO3, DIPK1B, DIRAS1, DIS3, DKK1, DLG3, DLGAP5, DMRTA1, DNAAF4, DNAI3, DNAJC14, DNAJC17, DNAJC22, DOCK1, DOCK11, DOK7, DRAXIN, DRC10, DSN1, DTWD1, DTWD2, DUSP4, DUSP5, DYNC2I1, DYRK3, E2F7, E2F8, EBAG9, ECT2, EDA, EFCAB10, EFCAB7, EFNA1, EFNB1, EFNB3, EGR2, EHD1, EIF4A2, ELF5, ELOVL2, ELP6, ENPP4, ENPP5, ENTPD1, ENTPD7, EOMES, EPB41L4B, EPHA2, EPHX1, EPHX4, EPN3, EPS8L1, ERBB4, ERC2, ERCC6L, ERFE, ERICH5, ERMAP, ERO1B, ESRP1, ETV7, EXO1, EXOG, EXOSC8, EXOSC9, EXPH5, F2RL1, FAAP24, FABP5, FAM110B, FAM114A1, FAM171B, FAM221A, FAM222A, FAM241B, FAM25A, FAM47E, FAM50B, FAM89A, FAM90A1, FAM90A7, FANCE, FAS, FASTKD1, FBXL2, FBXL3, FBXL6, FBXO22, FBXO4, FDXR, FERRY3, FGD6, FGF13, FGF18, FGFBP2, FGR, FHL2, FHOD3, FIGNL1, FILIP1L, FIRRM, FKBP4, FLRT3, FMN1, FOS, FOSL1, FOXA1, FOXC1, FOXP1, FOXQ1, FPGT, FRMD4A, FSCN1, FSTL5, FUT9, FYN, FZD1, FZD4, FZD5, FZD7, FZD8, FZD9, G2E3, GABPB1, GAD1, GADD45A, GADD45B, GAL, GASK1B, GBP3, GBX2, GCH1, GCNT1, GDF15, GDNF, GDPD3, GEMIN7, GFRA2, GGTA1, GIN1, GINS4, GIT2, GJB2, GKAP1, GLA, GLRA3, GLRX, GLS, GLS2, GNB1L, GOLPH3L, GON4L, GORAB, GPATCH11, GPER1, GPR161, GPR180, GPR68, GPR87, GPRC5C, GPSM2, GPX8, GRAMD1C, GRB14, GREB1, GRHL3, GRPEL1, GRPEL2, GSC, GTF2H2C_2, GTF2IRD1, GTF3C3, GTPBP2, GYG2, H2AX, HCAR1, HCAR3, HEG1, HEMK1, HERC6, HERPUD1, HES2, HES6, HEY1, HGS, HIC2, HILPDA, HINT3, HJURP, HLTF, HMCN1, HNRNPDL, HNRNPM, HOXA10, HOXA7, HOXB6, HOXD1, HOXD8, HPDL, HPS1, HPS3, HSD11B2, HSD17B11, HSH2D, HSPA12A, HSPA4L, HSPA6, HSPB8, ICE2, ID1, ID3, IFI27, IFIT1, IFNLR1, IFT172, IFT38, IFTAP, IGDCC3, IGFBP4, IGFBP6, IGSF1, IGSF5, IKZF2, IL17RB, IL18, IL1R1, IL1R2, IL20RA, IMMP1L, INF2, INPP1, INPP5D, INSIG2, INSYN1, INSYN2A, INTS13, IP6K2, IPO8, IQCC, IRF1, IRS2, IRX2, ISCA2, ISM1, ISYNA1, ITGA6, ITPRID2, IVNS1ABP, JADE1, JADE2, JAKMIP3, JDP2, JRK, KANK3, KAT5, KAT7, KATNAL1, KAZALD1, KBTBD3, KBTBD7, KBTBD8, KCNF1, KCNG3, KCNJ8, KCTD1, KCTD13, KCTD20, KCTD5, KDM7A, KDSR, KIAA0513, KIAA1143, KIAA1549, KIF11, KIF14, KIF15, KIF16B, KIF18A, KIF20A, KIF23, KITLG, KLF8, KLHL15, KLHL21, KLHL23, KLHL35, KLHL9, KLRG2, KNDC1, KNSTRN, KRABD5, KRT13, KRT14, KRT15, KRT80, KRT86, KRTAP4-1, KYNU, LACC1, LCORL, LCP1, LDLRAD4, LHX2, LHX6, LIF, LIMK2, LIN7A, LINGO1, LIPH, LMCD1, LNX1, LOC389831, LOXL1, LPAR5, LRFN2, LRFN3, LRIG3, LRRC1, LRRC20, LSM10, LSM14A, LTO1, LUC7L3, LXN, LYN, LYPD3, LYSET, LYSMD1, MAB21L4, MAF, MAFB, MAGEF1, MAGI1, MALL, MAMLD1, MANEA, MAP2K6, MAP3K12, MAP4K4, MAP9, MAT1A, MAT2A, MBD5, MBIP, MCF2L, MCM10, MCM9, MDH1B, MED12L, MED7, METTL18, MFSD6L, MIA2, MICAL2, MICB, MID1, MINDY1, MINDY4, MIS18BP1, MISP, MITF, MKS1, MLLT11, MLLT3, MMACHC, MMP15, MMP16, MNS1, MOCS1, MORC4, MPDZ, MPHOSPH10, MPHOSPH9, MR1, MRAS, MRFAP1L1, MROH8, MRPL50, MSL1, MSMB, MSX1, MTA3, MTERF2, MTFR2, MTMR6, MTRFR, MX1, MYB, MYBL1, MYCN, MYNN, MYO10, MYO15B, MYO1B, MYRFL, N4BP2L2, N4BP3, NAA38, NAA40, NAIP, NANOS1, NAP1L2, NAPEPLD, NCAPH, NCK1, NDC80, NEBL, NECTIN4, NEDD4, NEDD4L, NEDD9, NEFH, NEIL3, NEK1, NEK2, NEK3, NET1, NETO2, NEUROD2, NFE2, NFKBIE, NFKBIL1, NGEF, NHSL3, NIF3L1, NIPA1, NKAIN1, NLRX1, NOSTRIN, NOXO1, NPPC, NPTX1, NPY1R, NR2C1, NRDE2, NRF1, NSMCE3, NSUN4, NTN1, NTN4, NUDT12, NUDT13, NUDT16, NUDT2, NUDT7, NUF2, NXF1, OAF, ODAD4, ODC1, OLFML2A, OLFML3, ONECUT2, OOEP, OR7C2, ORC5, OSCP1, OSGEPL1, OTULIN, OVOL1, OXNAD1, OXR1, OXTR, P2RX5, P4HA2, P4HTM, PACSIN1, PAFAH2, PALM3, PAPOLA, PAQR8, PARD6G, PARP2, PATZ1, PAWR, PBX1, PBX2, PCDH1, PCDH19, PCDHB8, PCED1B, PCP4, PDE4A, PDS5B, PDZK1, PELI3, PERM1, PEX12, PEX14, PFKFB2, PGA3, PGBD5, PGLYRP2, PGM5, PGR, PHF14, PHF21A, PHLDA2, PHLDB2, PHOSPHO2, PIF1, PIGA, PIGC, PIGZ, PIK3C2B, PIK3CD, PIP4P1, PITPNC1, PKIA, PKIB, PKP1, PLA2G3, PLAAT2, PLAC8, PLCXD1, PLEKHF2, PLEKHG2, PLIN5, PLK1, PLK3, PLPP3, PMAIP1, PML, PMP22, PNP, PNPLA3, POFUT3, POLD3, POLH, POLI, POLK, POLR1B, POLR1F, POLR2A, POT1, POU3F1, PPARG, PPFIBP2, PPIL3, PPM1A, PPP1R14C, PPP1R3B, PPP1R3C, PPP1R9A, PPP2R2D, PPP4R3B, PPWD1, PRIM1, PRKD3, PRMT6, PRNP, PRR15, PRR15L, PRRT3, PRSS16, PRSS23, PRXL2C, PSCA, PSD4, PSG6, PSG8, PSMG3, PSRC1, PTAR1, PTGES, PTPN21, PWWP2B, PWWP3B, PXK, PYM1, PYROXD1, R3HCC1, RAB20, RAB27B, RAB31, RAB3B, RAB3IL1, RAB42, RAB9A, RABGGTB, RABIF, RAD18, RAD51D, RAD54B, RALGDS, RAP1GAP2, RAPGEFL1, RAPH1, RARG, RASGEF1A, RASL11B, RBBP8NL, RBM23, RBM24, RBM39, RBM7, RCBTB1, RCBTB2, RDH10, RDX, RELB, RET, REV1, RFC3, RFLNB, RFTN1, RFXAP, RGCC, RGMA, RGS14, RGS16, RGS17, RGS2, RGS20, RGS3, RHOB, RHOBTB2, RIC1, RIOK2, RIOX2, RIPOR3, RIT1, RMND1, RNF144B, RNF150, RNF166, RNF2, RNF214, RNF220, RNF41, RNF43, ROPN1L, RPGRIP1L, RPRM, RPRML, RRP15, RRP1B, RSAD1, RTKN2, RTL5, RTN4IP1, RUNDC3B, RXRA, S1PR5, SACK1B, SALL2, SALL4, SAMD11, SASH1, SCAMP1, SEC14L2, SEC14L4, SEMA3E, SENP1, SEPSECS, SERINC2, SERINC5, SERPINA3, SERPINA5, SERPINC1, SERPINE2, SESN2, SETD4, SETDB1, SFN, SFXN2, SGCG, SGK1, SGK3, SH2B3, SH3TC1, SHANK2, SHANK3, SHISA2, SIK3, SIM2, SIX2, SKA1, SKP2, SLC16A4, SLC16A5, SLC24A1, SLC25A12, SLC25A40, SLC25A41, SLC25A43, SLC30A1, SLC30A5, SLC39A3, SLC43A1, SLC47A1, SLC52A3, SLC5A3, SLC6A13, SLC6A14, SLC6A19, SLC6A8, SLC7A11, SLC7A5, SLC8A3, SLCO4A1, SLCO4C1, SLFN11, SLITRK6, SLX4, SMAP2, SMIM8, SMN1, SMOX, SMPDL3A, SMTNL2, SNAI1, SNRNP35, SNX10, SOCS2, SON, SOWAHD, SOX2, SOX3, SOX9, SP100, SP110, SPATA18, SPATC1L, SPC25, SPDEF, SPECC1, SPEF2, SPEG, SPHK1, SPIN3, SPIRE2, SPOCD1, SPRY1, SPSB1, SPTSSB, SRARP, SRI, SRSF1, SRSF10, SRSF3, ST8SIA4, STAM2, STAMBPL1, STARD3NL, STIL, STMN4, STN1, STOM, STON1, STS, STX6, STXBP6, SUOX, SWSAP1, SWT1, SYCP2, SYNDIG1, SYTL2, SYTL4, TACC1, TAF1A, TAF3, TAP1, TARS2, TBC1D19, TBC1D25, TBC1D30, TBCCD1, TCAF2, TCEANC, TCF19, TCF7L1, TCHP, TEF, TENT5A, TENT5B, TESC, TEX19, TFF3, TFPI, TFPI2, TGFA, TGFB2, TGFB3, TGM1, TGM2, THADA, THAP6, THAP8, THBD, THEM4, THEM6, THNSL1, THSD4, TICAM1, TIGAR, TIGD1, TIGD2, TIMM9, TIPIN, TIRAP, TLCD1, TLN2, TM4SF1, TMEM116, TMEM125, TMEM135, TMEM140, TMEM158, TMEM161B, TMEM164, TMEM177, TMEM18, TMEM184A, TMEM268, TMEM38A, TMEM45B, TMEM64, TMPRSS3, TNFRSF10A, TNFRSF10B, TNFRSF10C, TNFRSF11B, TNFRSF12A, TNFRSF1A, TNS3, TNS4, TOB1, TOE1, TOX2, TP63, TPX2, TRAF5, TRAIP, TRERF1, TRIB3, TRIM13, TRIM37, TRIM59, TRIM69, TRIM7, TRIQK, TRMT61B, TSC22D3, TSPAN9, TSPYL5, TTC23, TTC32, TTC33, TTC5, TTC7A, TTC8, TTK, TTLL1, TTLL4, TUBA3C, TUBA4A, TUBB, TXLNB, UBA5, UBE2B, UBE3B, UBL4A, ULBP2, UNC5B, USP30, USP31, USP6NL, USPL1, UTP18, UTRN, VAT1L, VCPIP1, VDR, VGLL1, VIRMA, VMP1, VPS72, VWF, VXN, WDR5B, WNT11, WNT4, WRN, XRN1, XYLT1, YAE1, YEATS4, YLPM1, ZBED8, ZBTB14, ZBTB22, ZBTB26, ZBTB3, ZBTB4, ZBTB7B, ZBTB8A, ZC3H10, ZCCHC24, ZFP1, ZFP36L2, ZFP64, ZFP69B, ZIC5, ZKSCAN3, ZMAT3, ZMYM1, ZMYM3, ZMYM6, ZMYND8, ZNF112, ZNF134, ZNF136, ZNF138, ZNF165, ZNF17, ZNF180, ZNF182, ZNF184, ZNF22, ZNF222, ZNF226, ZNF227, ZNF229, ZNF23, ZNF232, ZNF235, ZNF248, ZNF277, ZNF280D, ZNF331, ZNF33B, ZNF365, ZNF425, ZNF438, ZNF449, ZNF45, ZNF461, ZNF469, ZNF484, ZNF512, ZNF565, ZNF567, ZNF571, ZNF575, ZNF586, ZNF594, ZNF619, ZNF624, ZNF639, ZNF680, ZNF691, ZNF692, ZNF70, ZNF704, ZNF710, ZNF764, ZNF776, ZNF777, ZNF79, ZNF839, ZNF853, ZNF879, ZNRF3, ZRANB3, ZSCAN16, ZSCAN20, ZSCAN26, ZSCAN9, ZSWIM1

Column: 41598_2019_51349_MOESM3_ESM.xlsx-S2_doxo_e2_9_tnf-S2_List_of_differentially_expressed_genes_in_response_to_the_treatment_with_doxo_e2_9_tnf
Caption: Dataset 1
Genes (1238): AARD, AASDH, AASDHPPT, ABAT, ABCC5, ABHD10, ABLIM3, ABRAXAS1, ACAA2, ACAD11, ACKR3, ACSF3, ACSS3, ADA, ADAD2, ADAM2, ADAMTS9, ADCY9, ADGRE1, ADGRG2, ADIPOR2, ADNP, AEBP1, AFAP1L2, AGAP2, AGBL5, AGFG2, AGO4, AHRR, AK7, AKAP9, AKR1C3, ALAD, ALKBH2, ALKBH4, ALPK1, AMDHD2, AMER2, AMIGO2, AMOT, AMPD3, AMZ1, ANK3, ANKMY2, ANKRD22, ANKRD34A, ANKRD35, ANKRD50, ANXA1, AOC3, AP5S1, APBA3, APOL6, AQP11, ARAP1, ARHGAP11A, ARHGAP18, ARHGAP26, ARHGAP29, ARHGAP35, ARHGEF15, ARHGEF16, ARHGEF19, ARHGEF39, ARID5B, ARL4A, ARL4D, ARMC7, ARMC8, ARMC9, ARMCX5, ASB13, ASPM, ASPNAT, ASS1, ASTE1, ASXL1, ATF2, ATF7IP, ATG10, ATG4C, ATP11A, ATP13A3, ATP6V0A4, ATP6V1C2, ATP8A2, ATP8B2, ATP8B3, B3GALT4, B4GALT1, B4GALT5, BAG2, BANK1, BAZ2B, BBS5, BBS9, BCAN, BCAS1, BCL2, BCO1, BDH1, BFAR, BICD1, BICRA, BICRAL, BKGD, BLM, BLNK, BLOC1S5, BMF, BMPR1B, BORA, BRINP3, BRIP1, BRS3, BRWD1, BRWD3, BTG2, BUB1, BUB1B, C11orf65, C11orf71, C14orf93, C17orf58, C17orf75, C18orf54, C1QL1, C1orf21, C1orf210, C2CD4C, C2orf15, C2orf68, C3orf38, C5orf34, C8G, CA12, CAB39L, CABYR, CACFD1, CACNG6, CALHM2, CANT1, CAPRIN1, CARD14, CARD8, CASP9, CBX8, CBY2, CCDC127, CCDC138, CCDC150, CCDC170, CCDC28A, CCDC71, CCDC83, CCDC88B, CCDC9, CCDC9B, CCNA2, CCNE1, CCNF, CCNJ, CCNJL, CCPG1, CDC25C, CDC42EP3, CDC73, CDCA7, CDCA7L, CDH11, CDH18, CDK5RAP2, CDKN1A, CDKN2B, CDPF1, CDT1, CDYL2, CEACAM19, CELSR2, CEMIP, CENPA, CENPC, CENPE, CENPF, CENPI, CENPN, CEP104, CEP126, CEP290, CEP295, CEP44, CEP57, CEP57L1, CEP97, CERK, CERS4, CFAP206, CFB, CGAS, CHEK1, CHIC1, CHLSN, CIART, CIITA, CIT, CITED2, CITED4, CKAP2L, CLCN6, CLDN12, CLDN3, CLDN4, CLIP4, CLN5, CLTCL1, CMYA5, CNGB3, CNKSR3, COBLL1, COL12A1, COMMD2, COQ5, CORO2A, COXFA4L3, CPLANE1, CPLX3, CREB3L2, CREB3L4, CRYBG2, CRYZL1, CSF1R, CSRNP2, CSTF1, CSTF2T, CT83, CTDSP1, CTH, CTNND2, CTSS, CUTC, CWC22, CXCL12, CXCL14, CYLD, CYP2J2, CYP2U1, CYP4B1, DAB2, DAPK2, DBN1, DBP, DCAF11, DCAF4, DCAF8, DCLRE1A, DCPH1, DDAH2, DDX17, DDX19B, DEMA1, DEPDC1, DFFB, DHFR2, DHRS2, DHRS3, DIAPH2, DIPK1B, DIRAS1, DISC1, DKK1, DLG3, DLGAP5, DMRTA1, DNAAF4, DNAJC14, DNAJC17, DNAJC22, DOCK1, DOCK11, DOK7, DPYSL4, DRAXIN, DSN1, DST, DTL, DTWD1, DTWD2, DUSP19, DUSP4, DUSP6, DYNC2H1, DYNC2I1, DYNC2LI1, DYRK3, DYRK4, E2F8, ECI2, ECT2, EDA, EFCAB7, EFNB1, EFNB3, EFS, EGR1, EHD2, EID2B, EIF4A2, ELAVL1, ELF5, ELL2, ELP6, ENO2, ENPP4, ENPP5, ENTPD1, EOMES, EPB41L2, EPB41L4B, EPHX4, EPN3, EPS8L1, ERBB3, ERBB4, ERC2, ERCC6L, ERMAP, ERO1B, ERP27, ESPL1, ESR1, ESRP1, EVPLL, EXO1, EXOSC8, EXOSC9, EXPH5, EYA2, FAAP24, FAM110C, FAM114A1, FAM161A, FAM171B, FAM174B, FAM209A, FAM217B, FAM221A, FAM234B, FAM25A, FAM43A, FAM47E, FAM50B, FAM89A, FANCE, FAS, FASTKD1, FAXC, FBN2, FBXL16, FBXL2, FBXL3, FBXO15, FBXO16, FBXO27, FBXO4, FDXR, FERRY3, FGD6, FGF13, FGF18, FGF7, FGFBP2, FGFBP3, FHL2, FIGN, FIGNL1, FILIP1L, FKBPL, FLRT3, FNDC3B, FOS, FOXA1, FOXP1, FPGT, FRMD4A, FSTL5, FUT9, FZD2, FZD4, FZD9, G2E3, GABPB1, GAD1, GADD45A, GADD45B, GAL, GALNT10, GALNT12, GBP3, GBX2, GCH1, GCNT1, GCOM1, GDF15, GDPD3, GEMIN7, GFPT2, GFRA2, GIN1, GIT2, GJC3, GK, GKAP1, GLDC, GLDN, GLIPR2, GLRA3, GLRX, GLS, GLS2, GNB1L, GNB4, GOLPH3L, GPATCH11, GPER1, GPR155, GPR39, GPSM2, GPX8, GRAMD1C, GRB14, GRIN2C, GRPEL2, GSC, GTF2E1, GTF2H2C_2, GTF2IRD1, GTSE1, GYG2, HACL2, HCAR1, HCAR3, HDAC8, HEG1, HEMK1, HERC6, HERPUD1, HES2, HES6, HEY1, HILPDA, HJURP, HLA-A, HLA-B, HLA-C, HLA-DPB1, HLA-DQB1, HLTF, HMCN1, HNRNPDL, HOXA10, HOXA7, HOXB6, HOXB7, HOXB9, HPDL, HPF1, HPS1, HPS3, HS3ST1, HSD17B11, HSF2, HSH2D, HSPA12A, HTRA4, ID1, ID3, IFI27, IFI30, IFIH1, IFNLR1, IFT172, IFT38, IFTAP, IGDCC3, IGFBP5, IGFLR1, IGSF5, IGSF9, IKBIP, IKZF2, IL17RB, IL17RE, IL18, IL1R1, IL20RA, IL27RA, IL6R, IL6ST, IMMP1L, INF2, INKA2, INPP1, INPP5D, INPP5J, INSIG2, INSYN1, INSYN2A, INTS13, IP6K2, IQCC, IRAK1BP1, IRX2, IRX4, ISCA2, ISG20, ITGAM, ITGB8, ITPRID2, IVNS1ABP, JADE1, JAGN1, JCAD, JDP2, JRK, KANK3, KAT5, KAT7, KATNAL1, KAZALD1, KBTBD3, KBTBD7, KBTBD8, KCNF1, KCNJ8, KCNK13, KCNMB4, KCNN4, KCTD20, KCTD3, KDM7A, KDSR, KIAA0040, KIAA0513, KIAA0586, KIAA1549, KIF11, KIF12, KIF14, KIF15, KIF16B, KIF18A, KIF20A, KIF23, KITLG, KLF10, KLF12, KLF8, KLHDC8B, KLHL29, KLHL35, KLHL5, KLHL9, KLRG2, KNDC1, KNL1, KNSTRN, KRABD5, KRT13, KRT15, KRT80, KRTAP4-1, L3MBTL3, LACC1, LAMC2, LAMP3, LCORL, LCP1, LDLRAD4, LHX6, LIF, LIMA1, LIMCH1, LIMK2, LIN7A, LINGO1, LIPH, LMCD1, LMNB1, LMO7, LNX1, LOC389831, LPIN1, LRFN2, LRG1, LRIG3, LRP12, LRRC20, LRRFIP1, LSM10, LSMEM1, LTB, LUC7L3, LURAP1L, LXN, LYRM7, LYSET, LYSMD1, MAB21L4, MAD2L1, MAF, MAFB, MAGEF1, MAGI1, MAGIX, MALL, MANEA, MANSC1, MAP2, MAP2K6, MAP9, MAT1A, MAT2A, MBD5, MBIP, MBOAT1, MCM10, MCM9, MDC1, MDH1B, ME3, MET, MFNG, MFSD6L, MIA, MIA2, MICAL2, MICB, MID1, MID2, MIPOL1, MIS18BP1, MISP, MITF, MKS1, MMACHC, MMADHC, MMP16, MNS1, MOB3A, MOCS1, MPDZ, MPHOSPH9, MPP7, MRAS, MRFAP1L1, MROH8, MRPL22, MSANTD4, MSH2, MTERF2, MTFR2, MTRFR, MTUS1, MYO15B, MYO1B, MZT1, N4BP2L1, N4BP2L2, N4BP3, NAA38, NAA40, NACC2, NAIP, NANOS1, NAP1L2, NAPEPLD, NAV2, NBEA, NCAM2, NCAPG, NCAPH, NCF1, NDC80, NDRG1, NEBL, NECTIN3, NECTIN4, NEDD4L, NEIL3, NEK1, NEK2, NEK3, NET1, NETO2, NEURL1, NEURL3, NFE2L3, NFKBIE, NFKBIL1, NGEF, NHLRC3, NHSL3, NIF3L1, NIPA1, NIPAL3, NMB, NME7, NONO, NOSTRIN, NOTCH4, NPAT, NPHP3, NPPC, NPTX1, NRDE2, NREP, NRF1, NSMCE3, NSUN4, NSUN6, NSUN7, NTN1, NTN4, NUAK2, NUCB2, NUDT12, NUDT13, NUDT16, NUDT2, NUDT6, NUDT7, NUF2, NUMA1, NUP42, NXPE3, OAS3, ODAD4, OPTN, ORC1, ORC5, OSBPL9, OSGEPL1, OSMR, OSR2, OSTM1, OVOL1, OVOL2, OXNAD1, OXR1, P2RY6, P4HTM, PA2G4, PACSIN1, PAFAH2, PALM3, PARD6G, PARP2, PATZ1, PBK, PBX1, PBX2, PCDH1, PCDHB8, PCNX4, PDE2A, PDE4A, PDS5B, PERM1, PEX14, PFKFB2, PGM2L1, PGM5, PHF14, PHF19, PHF6, PHLDA2, PHLDB2, PHOSPHO2, PIBF1, PIF1, PIGB, PIGC, PIGW, PIK3C2B, PIK3CB, PIP4P1, PKIA, PKP1, PKP2, PLA2G3, PLA2G4C, PLAAT2, PLAAT5, PLAC1, PLAU, PLCB1, PLEKHA6, PLEKHG2, PLEKHM3, PLK1, PLK3, PMAIP1, PMP22, PMS1, PODXL, POFUT3, POGZ, POLD3, POLH, POLI, POLK, POP7, POT1, POTEM, PPARG, PPFIBP2, PPIL3, PPM1A, PPOX, PPP1R3B, PPP1R3C, PPP1R9A, PPP4R3B, PPT2, PREX1, PRICKLE2, PRIM1, PRNP, PRPS1, PRPS1L1, PRR15, PRR15L, PRRT3, PRSS16, PRSS23, PRXL2C, PSCA, PSD4, PSMB10, PSMB9, PSRC1, PSTPIP2, PTAR1, PTBP2, PTPN21, PUS10, PWWP3B, PXK, PYM1, PYROXD1, RAB20, RAB27B, RAB31, RAB37, RABGGTB, RAD17, RAD51, RAD51AP1, RAD51D, RAD54B, RANBP6, RAP1GAP2, RAPGEFL1, RARG, RASGEF1A, RASL11B, RBBP8NL, RBL2, RBM23, RBM24, RBM43, RBM7, RBP7, RDH10, RDX, RELB, RET, RFC4, RFESD, RFXAP, RGS14, RGS16, RGS17, RGS20, RGS3, RHBDF2, RHO, RHOB, RHOBTB1, RHOBTB2, RIC1, RIGI, RIMKLA, RIOK2, RIOX2, RIPOR3, RIT1, RMND1, RNF144B, RNF2, RNF214, RNF220, RNF41, RNF43, RNF8, ROPN1L, RPGRIP1L, RPRM, RRP1B, RSAD1, RTKN2, RTN4IP1, RUNDC3B, S100A12, S100A8, S100A9, S1PR2, S1PR5, SACK1B, SAGE1, SALL2, SALL4, SAMD11, SASH1, SCAMP1, SDCBP, SEC22C, SEMA3E, SENP1, SEPSECS, SERPINA3, SERPINA5, SERPINB8, SESN2, SETDB1, SFR1, SFXN3, SGCE, SGCG, SGK1, SHANK2, SHISA2, SHMT1, SIM2, SKA1, SKP2, SLC16A1, SLC16A5, SLC16A9, SLC22A5, SLC24A1, SLC25A12, SLC25A40, SLC25A43, SLC31A2, SLC35A1, SLC35D4, SLC38A1, SLC38A2, SLC39A3, SLC44A2, SLC46A3, SLC47A1, SLC4A10, SLC5A3, SLC6A13, SLC6A14, SLC6A19, SLC7A5, SLCO3A1, SLCO4C1, SLFN11, SLFN5, SLITRK6, SLX4, SMIM8, SMN1, SMOX, SMPDL3A, SMTNL2, SNX10, SOCS1, SOCS2, SOD2, SON, SORL1, SORT1, SOX2, SOX8, SPATA18, SPATC1L, SPATS2, SPC25, SPDEF, SPEF2, SPEG, SPIN2B, SPIN3, SPINK4, SPINK5, SPIRE2, SPRY1, SPSB1, SPTSSB, SRARP, SRI, SRSF1, SRSF10, SRSF3, SRSF6, SSBP2, ST3GAL1, ST8SIA4, STAMBPL1, STARD3NL, STIL, STING1, STK31, STOM, STON1, STPG1, STS, STX2, STX6, SUOX, SUV39H1, SWT1, SYCP2, SYNDIG1, TACSTD2, TAF3, TAP1, TARP, TARS2, TATDN3, TBC1D19, TBC1D25, TBC1D30, TCAF2, TCF19, TCF7L1, TCHP, TENT5A, TENT5B, TESC, TEX14, TEX19, TFPI, TFPI2, TGFA, TGFB2, TGFB3, TGM1, THADA, THAP6, THAP8, THEM4, THEM6, THSD4, THYN1, TICRR, TIGAR, TIGD1, TIGD2, TIGD7, TIPE1, TIPIN, TLCD1, TLN2, TLR2, TLR5, TM4SF1, TMEM102, TMEM107, TMEM116, TMEM120B, TMEM125, TMEM131L, TMEM135, TMEM150C, TMEM177, TMEM18, TMEM184A, TMEM201, TMEM62, TMEM79, TMPRSS13, TMT1A, TMT1B, TMTC3, TNFAIP3, TNFRSF10A, TNFRSF10B, TNFRSF10C, TNFRSF11B, TNFRSF12A, TNRC6B, TOB1, TOE1, TP53BP1, TP53I3, TP63, TPTE, TPX2, TRAF3, TRAF5, TRAIP, TRERF1, TRIB3, TRIM37, TRIM45, TRIM59, TRIM69, TRIQK, TRMT1L, TROAP, TRPS1, TSC22D3, TSPAN5, TSPYL5, TTC13, TTC23, TTC32, TTC33, TTC5, TTC8, TTK, TTLL1, TUBB, TUBE1, TXLNB, UBA5, UBL4A, UNC5B, UPP1, USP6NL, USPL1, UTRN, VAT1L, VEPH1, VGLL1, VIPR1, VIRMA, VMAC, VPS72, VWCE, VXN, WDHD1, WDR35, WDR72, WDR76, WNT11, WNT4, WRN, XYLT1, YEATS4, YIF1B, YLPM1, ZBED8, ZBTB10, ZBTB26, ZBTB3, ZBTB4, ZBTB7B, ZC2HC1A, ZC3H10, ZC3H12C, ZC3H14, ZDHHC17, ZFP1, ZFP2, ZFP36L2, ZFP64, ZFP69, ZFP69B, ZIC3, ZIC5, ZKSCAN3, ZMAT3, ZMYM1, ZMYM3, ZMYM6, ZMYND15, ZMYND8, ZNF112, ZNF114, ZNF136, ZNF165, ZNF180, ZNF182, ZNF184, ZNF222, ZNF223, ZNF225, ZNF226, ZNF227, ZNF230, ZNF248, ZNF277, ZNF280D, ZNF331, ZNF33B, ZNF365, ZNF420, ZNF432, ZNF438, ZNF449, ZNF45, ZNF461, ZNF467, ZNF469, ZNF473, ZNF484, ZNF492, ZNF512, ZNF565, ZNF567, ZNF571, ZNF575, ZNF619, ZNF624, ZNF639, ZNF691, ZNF692, ZNF70, ZNF710, ZNF772, ZNF780A, ZNF79, ZNF839, ZNF841, ZNF879, ZRANB3, ZSCAN16, ZSCAN20, ZSCAN26, ZSCAN9, ZSWIM1
